Source: Rummagene, which extracts columns of genes from supplementary tables. Genes are given as human symbols even where the study used another organism, and not in the table's order.

Genes (18): DBN1, MMD, OR51B2, OR51B4, OR51B6, OR51E2, OR51L1, OR52K2, OR56A1, RBCK1, RIF1, TRIM21, TRIM22, TRIM34, TRIM6, TRIM6-TRIM34, UBQLNL, VSTM1
Column: Table7.XLSX-Sheet3-external_gene_name
Caption: Click here for additional data file

Genes (55): ADAMTS13, ADAMTSL2, ARL14, ATP2B4, B3GALNT1, BTG2, CAVIN3, CCKBR, CHIT1, DBN1, FMOD, FREM3, GAB1, GBGT1, GYPB, GYPE, HBB, HBD, HBE1, HBG1, HBG2, LAX1, MED22, MMD, MMP26, NMD3, NOAZFP, OR51F2, OR51L1, OR52A1, OST4, PGD, PLEKHA6, PPM1L, PRELP, RALGDS, REXO4, RIF1, RNF150, SCRN1, SLC2A6, SPTSSB, SURF1, SURF2, SURF4, SURF6, TCF4, TRIM21, TRIM22, TRIM34, TRIM59, TRIM6, TRIM6-TRIM34, TRIM68, UBQLNL
Column: Table1.XLSX-Sheet1-Column1; Table5.XLSX-Sheet1-Column1; fgene-12-676960.nxml--Genes_-ensg
Caption: Click here for additional data file

Genes (57): ADAMTS13, ADAMTSL2, ARL14, ATP2B4, B3GALNT1, BTG2, CAVIN3, CCKBR, CHIT1, DBN1, FMOD, FREM3, GAB1, GBGT1, GYPB, GYPE, H3C10, HBB, HBD, HBE1, HBG1, HBG2, LAX1, MED22, MMD, MMP26, NMD3, NOAZFP, OR51B2, OR51F2, OR51L1, OR52A1, OST4, PGD, PLEKHA6, PPM1L, PRELP, RALGDS, REXO4, RIF1, RNF150, SCRN1, SLC2A6, SPTSSB, SURF1, SURF2, SURF4, SURF6, TCF4, TRIM21, TRIM22, TRIM34, TRIM59, TRIM6, TRIM6-TRIM34, TRIM68, UBQLNL
Column: Table1.XLSX-Sheet1-Column2; Table5.XLSX-Sheet1-Column2; fgene-12-676960.nxml--Symbols
Caption: Click here for additional data file

Genes (125): ABLIM2, ABO, ADAMTS16, ARHGAP18, ATP2B4, ATXN7L1, BACE2, CACNA1A, CAMK1D, CDH13, CLYBL, CNOT6, CNTN4, CNTN5, CNTNAP2, COL27A1, CPXM2, CRBN, CSMD1, CTIF, DAB1, DGKB, DIP2C, DLGAP1, DLGAP2, ELOC, EVC, FHIT, FLT4, FRMD4A, FZD10, GALNT17, GAS7, GLIS3, GPC5, HBB, HBD, HBE1, HBG2, ICA1, IL2RA, KAZN, KCNIP1, KCNIP4, KCTD1, KIF26B, LPP, LRP1B, MAGI2, MED22, MEGF6, MTHFD1L, MTUS2, MYO16, NALCN, NAV2, NKAIN2, NMT2, NPAS3, NTM, OBP2B, OPCML, OR51B2, OR51B4, OR51B5, OR51B6, OR51E2, OR51F1, OR51F2, OR51T1, OR51V1, OR52B4, OR52K2, OR52R1, OR56A1, PCSK5, PGAP2, PITPNC1, PLCB1, PRKAG2, PRKG1, PRKN, PTPRD, PTPRN2, PTPRS, PTPRT, RBCK1, RBFOX1, RBFOX3, RBM17, RIMBP2, RORA, RPL7A, RUNX1, RYR2, RYR3, SARDH, SCARB1, SCGB3A1, SLC35F3, SLIT3, SMYD3, SORCS2, SSUH2, SURF1, SURF2, SURF4, SURF6, TBC1D20, TENM3, THRB, THSD7B, TIAM2, TMEM132C, TMEM132D, TMPRSS6, TRIM21, TSHZ2, TSPAN11, UBC, VRK1, VSTM1, WWOX, ZNF385B, ZNF385D
Column: Table6.XLSX-Sheet1-Supplementary_data_5_Significant_malaria_resistance_candidate_genes_identified_by_PASCAL_analysis
Caption: Click here for additional data file

Genes (12): ATP2B4, HBB, HBD, HBE1, HBG2, MED22, OR51F2, SURF1, SURF2, SURF4, SURF6, TRIM21
Column: Table10.DOCX-0-Ensg
Caption: Click here for additional data file

Genes (13): ATP2B4, HBB, HBD, HBE1, HBG2, MED22, OR51B2, OR51F2, SURF1, SURF2, SURF4, SURF6, TRIM21
Column: Table10.DOCX-0-HUGO; Table10.DOCX-0-symbol
Caption: Click here for additional data file

Genes (58): ADAMTS13, ADAMTSL2, ARL14, ATP2B4, B3GALNT1, BTG2, CAVIN3, CCKBR, CHIT1, DBN1, FMOD, FNDC3A, FREM3, GAB1, GBGT1, GYPB, GYPE, H3C10, HBB, HBD, HBE1, HBG1, HBG2, LAX1, MED22, MMD, MMP26, NMD3, NOAZFP, OR51B2, OR51F2, OR51L1, OR52A1, OST4, PGD, PLEKHA6, PPM1L, PRELP, RALGDS, REXO4, RIF1, RNF150, SCRN1, SLC2A6, SPTSSB, SURF1, SURF2, SURF4, SURF6, TCF4, TRIM21, TRIM22, TRIM34, TRIM59, TRIM6, TRIM6-TRIM34, TRIM68, UBQLNL
Column: Table5.XLSX-Sheet1-Column4
Caption: Click here for additional data file

Genes (172): ABLIM2, ABO, ADAMTS13, ADAMTS16, ADAMTSL2, ARHGAP18, ARL14, ATP2B4, ATP8A1, ATXN7L1, B3GALNT1, BACE2, BTG2, CACNA1A, CAMK1D, CAVIN3, CCKBR, CDH13, CHIT1, CLYBL, CNOT6, CNTN4, CNTN5, CNTNAP2, COL27A1, CPXM2, CRBN, CSMD1, CTIF, DAB1, DBN1, DGKB, DIP2C, DLGAP1, DLGAP2, ELOC, EPB41L2, EVC, FHIT, FLT4, FMOD, FREM3, FRMD4A, FZD10, GAB1, GALNT17, GAS7, GBGT1, GLIS3, GLYR1, GPC5, GYPB, GYPE, H3C10, HBB, HBD, HBE1, HBG1, HBG2, HLA-B, ICA1, IL2RA, KAZN, KCNIP1, KCNIP4, KCTD1, KIF26B, LAX1, LPP, LRP1B, MAGI2, MED22, MEGF6, MMD, MMP26, MTHFD1L, MTUS2, MYO16, NALCN, NAV2, NDNF, NKAIN2, NMD3, NMT2, NOAZFP, NPAS3, NTM, OBP2B, OPCML, OR51B2, OR51B4, OR51B5, OR51B6, OR51E2, OR51F2, OR51L1, OR51T1, OR51V1, OR52A1, OR52B4, OR52K2, OR56A1, OST4, PCSK5, PGAP2, PGD, PITPNC1, PLCB1, PLEKHA6, PPM1L, PRELP, PRKAG2, PRKG1, PRKN, PTPRD, PTPRN2, PTPRS, PTPRT, RALGDS, RBCK1, RBFOX3, RBM17, REXO4, RIF1, RIMBP2, RNF150, RORA, RPL7A, RUNX1, RYR2, RYR3, SARDH, SCARB1, SCGB3A1, SCRN1, SLC2A6, SLC35F3, SLIT3, SMYD3, SORCS2, SPTSSB, SSUH2, SURF1, SURF2, SURF4, SURF6, TBC1D20, TCF4, TENM3, THRB, THSD7B, TIAM2, TMEM132C, TMEM132D, TMPRSS6, TRIM21, TRIM22, TRIM34, TRIM59, TRIM6, TRIM6-TRIM34, TRIM68, TSHZ2, TSPAN11, UBC, UBQLNL, VRK1, VSTM1, WASF3, WWOX, ZNF385B, ZNF385D
Column: Table8.XLSX-Sheet1-Unnamed_0
Caption: Click here for additional data file

Paper: PMC8639191
